Paper: PMC8765667 (part 2 of 7)
Gene lists read by software from the paper's tables and supplementary files (Rummagene). Names were converted to human gene symbols, whatever the organism studied; row order is not kept.

Column: pbio.3001065.s013.xlsx-Venn_analysis-Unnamed_2; pbio.3001065.s013.xlsx-Metascape_Annotation_UP-original_id; pbio.3001065.s016.xlsx-Figure_5-Unnamed_2
Genes (1402): AADAC, AASDH, AASS, ABCE1, ABHD3, ABHD6, ABI2, ABL2, ACER2, ACHE, ACRBP, ACSBG2, ACSL1, ACSL6, ACTN2, ACTR6, ADAM8, ADAP2, ADAR, ADCY10, ADGRF3, ADM5, AEBP2, AEN, AFDN, AFF4, AGMAT, AGO2, AGR2, AGR3, AHCTF1, AHSA1, AIFM3, AIM2, AJM1, AKAP9, ALB, AMOT, AMOTL2, AMPD3, ANGPT2, ANKLE2, ANKRD1, ANKRD12, ANKRD24, ANKRD26, ANKRD33B, AOC2, AOC3, AP3M1, AP3M2, APOA1, APOBEC3A, APOBEC3B, APOBEC3F, APOBEC3G, APOL1, APOL2, APOL6, APTX, AQP6, ARAP2, ARFGEF2, ARG2, ARHGAP21, ARHGAP5, ARHGAP9, ARHGDIG, ARHGEF38, ARID4B, ARIH1, ARL5B, ARMCX2, ARMCX5-GPRASP2, ARRDC3, ATAD2B, ATAD3C, ATF3, ATF7IP, ATOSA, ATP2B3, ATP2C1, ATR, AUP1, AVIL, AZI2, B3GALNT2, B3GNT4, BACH2, BAG2, BAG3, BANF1, BANP, BATF, BATF2, BAZ1A, BAZ2B, BBC3, BCCIP, BCL2, BCLAF1, BCO2, BDKRB2, BHLHE41, BIRC2, BLNK, BLZF1, BMAL2, BMI1, BMPR2, BRAF, BRCA2, BRIP1, BRIX1, BTBD8, BTC, BTG1, BTLA, BTRC, C11orf65, C11orf96, C17orf67, C19orf38, C1GALT1, C21orf91, C2CD4B, C2orf42, C2orf66, C6orf62, C9, CABP5, CACNA1I, CACYBP, CALCRL, CALR, CAMSAP2, CAP2, CAPN15, CAPN7, CASP1, CASP8, CASP9, CASS4, CATSPER3, CATSPERE, CBARP, CBFB, CBLB, CCAR1, CCDC116, CCDC117, CCDC154, CCDC194, CCDC66, CCDC68, CCDC93, CCNA2, CCNC, CCNJ, CCNL1, CCNT2, CCNYL1, CCP110, CCR1, CCT3, CCT4, CCT5, CCT6A, CD274, CD2AP, CD38, CD55, CD83, CDC14A, CDHR2, CDK17, CDKAL1, CDKL5, CEBPZ, CEL, CEMIP2, CEP126, CEP162, CEP350, CEP44, CEPT1, CERT1, CETN3, CFAP263, CFAP96, CGAS, CGB7, CGGBP1, CHD1, CHD2, CHD7, CHD9, CHMP2B, CIART, CKS2, CLASP1, CLASP2, CLDN12, CLDN15, CLEC18B, CLIP1, CLK1, CLK3, CLK4, CMPK2, CMTR1, CNKSR3, CNPY3, CNST, COBL, COL24A1, COL25A1, COL6A3, COMMD2, COMP, COPS2, CPEB2, CPEB3, CPEB4, CRB1, CREB3L1, CREB5, CREBBP, CREBRF, CREG1, CRELD1, CRISPLD1, CRNKL1, CRY1, CRYZL1, CSF1, CSF3, CSNK1A1, CSRNP1, CTDSP2, CTDSPL2, CTU1, CUL4B, CWC22, CXCL10, CXCL11, CXCL2, CXCL3, CXCL9, CYLD, DAAM1, DCAF4L1, DCLRE1C, DCP1A, DCUN1D1, DDIT3, DDX6, DDX60, DDX60L, DEDD2, DENND1B, DENND4A, DENND5A, DENND5B, DERL2, DFFA, DGKH, DHX34, DHX36, DHX58, DIPK1A, DLX2, DNAH14, DNAH17, DNAJA1, DNAJA4, DNAJB1, DNAJB4, DNAJB9, DNAJC25, DNASE1, DNASE1L2, DOCK4, DOK2, DONSON, DROSHA, DSE, DTX3L, DUOX2, DUOXA2, DUSP1, DUSP10, DUSP4, DYNLL2, DYNLRB2, DYRK1A, DYRK2, E2F3, E2F5, ECT2L, EDN1, EEA1, EED, EFCAB13, EFCAB7, EFNA5, EGR1, EHD4, EID3, EIF2AK2, EIF2AK3, EIF4A1, EIF4A2, ELF1, EMSY, ENDOD1, ENO2, ENO3, EPC1, EPC2, EPN2, EPS15, EPS8, EPSTI1, ERCC6L2, ERG28, ERP44, ERVH48-1, ESAM, ESCO1, ESF1, ESPNL, ESRRG, ETNK1, ETV7, EVC2, EVI5, EXOC3L1, EXPH5, FAF2, FAIM2, FAM111A, FAM133B, FAM193A, FANCA, FANCL, FAP, FASTK, FBF1, FBN2, FBXO38, FBXO39, FBXW7, FCN3, FERMT3, FERRY3, FGD2, FGF13, FGF17, FGF18, FGFR1OP2, FHIP1B, FKBP3, FKBP4, FLACC1, FLCN, FMR1, FNBP1, FNBP1L, FNDC3A, FNDC3B, FNIP1, FNIP2, FNTA, FOCAD, FOSL1, FOXJ3, FOXO1, FOXP1, FRA10AC1, FRMD3, FRS2, FRYL, FTCD, FUT8, FXR1, FYTTD1, GABPA, GABPB1, GABPB2, GADD45B, GAL3ST1, GARIN4, GAS2L3, GBP1, GBP4, GBP5, GCA, GCC2, GCM1, GCNA, GCNT4, GDF15, GDI1, GFM2, GGCX, GIN1, GKAP1, GLP2R, GLS, GMNC, GMPR, GNA13, GNAQ, GNB1L, GNB3, GNB4, GNG5B, GOLGA4, GOLGA6L4, GOPC, GORAB, GPATCH2, GPBP1, GPR162, GPR180, GPX8, GRHL3, GRIK5, GRIN3A, GRIP2, GSDMB, GSK3B, GTF2A1, GTF3C3, GTF3C4, GTPBP2, GULP1, H1-4, H2AC11, H2AC13, H2AC6, H2AC8, H2BC12, H2BC15, H2BC21, H2BC4, H2BC5, H2BC6, H2BC7, H2BC8, H2BC9, H3-3B, H3C10, H3C12, H3C6, H3C8, H4C4, H4C8, HAPLN2, HAPSTR1, HDAC9, HDX, HEATR6, HELQ, HELZ2, HEMK1, HERC4, HERC5, HERC6, HES1, HESX1, HGFAC, HHATL, HIBCH, HIGD2B, HIVEP1, HIVEP2, HLF, HMGB2, HNRNPA3, HNRNPC, HNRNPH3, HOOK3, HP1BP3, HPRT1, HS3ST2, HSBP1, HSF4, HSH2D, HSP90AA1, HSP90AB1, HSP90B1, HSPA14, HSPA4, HSPA4L, HSPA5, HSPA6, HSPA8, HSPD1, HSPE1, HSPH1, HTR2B, HYCC2, ICAM1, ICAM2, IDO1, IFI16, IFI27, IFI35, IFI44, IFI44L, IFI6, IFIH1, IFIT1, IFIT2, IFIT3, IFIT5, IFITM1, IFITM3, IFNB1, IFNL1, IFNL2, IFNL3, IGIP, IKZF3, IL10RA, IL11, IL12A, IL16, IL18RAP, IL32, IL4I1, IL6, IL6ST, ING3, INO80, INTS6, INTS8, INTU, IPCEF1, IRAK2, IRF1, IRF5, IRF7, ISCA1, ISG15, ISG20, ITGA10, ITGA7, ITGAM, ITGB3, ITGB8, ITLN2, ITPR1, ITSN2, JAK2, JAML, JMJD1C, JMY, JSRP1, JUN, KANSL1L, KAT2A, KAT6A, KCND1, KCNJ14, KCNN1, KCTD6, KDM6B, KIAA0753, KIAA1614, KIF27, KIF2C, KITLG, KLC2, KLF10, KLF12, KLF6, KLHDC7B, KLHL12, KLKB1, KLRD1, KMO, KMT2E, KRABD5, LAMA2, LAMP3, LAP3, LARP4, LARS2, LATS1, LATS2, LCA5L, LCAT, LCLAT1, LCOR, LCP2, LEMD3, LEPR, LETM2, LGALS9, LIFR, LIPT1, LLPH, LMAN2L, LNPEP, LNX1, LONRF3, LRIF1, LRP5, LRRC15, LRRC24, LRRC3, LRRC37B, LRRCC1, LRRIQ1, LSMEM1, LSMEM2, LTBP1, LTV1, LURAP1, LYG1, LYRM1, LYRM7, LYST, MACC1, MAFF, MAGI1, MAGI3, MAGOHB, MAK, MAMDC4, MAML2, MANF, MAP1LC3B2, MAP3K1, MAP3K12, MAP3K13, MAP3K14, MAP3K20, MAP3K4, MAP4K3, MAPK14, MARCKS, MASTL, MB21D2, MBNL2, MCHR1, MCMDC2, MCTP2, MCU, MCUB, MDM2, MDN1, ME2, MED13, MEFV, MERTK, METRN, METTL21A, METTL27, MFSD12, MGA, MIA3, MIB1, MIB2, MICAL2, MID1IP1, MIDEAS, MIER1, MINDY2, MIOS, MIS12, MKLN1, MKNK2, MLEC, MLKL, MMP13, MMP25, MNS1, MORC3, MPHOSPH6, MPHOSPH8, MPHOSPH9, MPP2, MRC1, MRPL1, MRPL18, MRPL33, MSANTD2, MSH4, MT-ATP8, MT-ND3, MT-ND6, MT2A, MTCH1, MTERF1, MTUS1, MUC15, MX1, MX2, MYCBP2, MYD88, MYH3, MYO16, MYO7A, MYOZ3, MYRFL, N4BP1, N4BP2L2, N4BP3, NAA15, NAA16, NADSYN1, NAF1, NAMPT, NAV2, NBL1, NBPF10, NCBP1, NCF1, NDUFC2, NEB, NEDD4, NEDD4L, NEDD9, NEK10, NEMF, NEXN, NFAT5, NFIL3, NFKB1, NFKB2, NFKBIA, NFKBIE, NFKBIZ, NHLH1, NIBAN3, NID1, NIPBL, NKPD1, NLRC5, NMI, NMNAT2, NOCT, NOL8, NOP58, NPC1L1, NPFFR2, NPHS1, NPTXR, NPW, NR1D1, NR1D2, NR3C1, NR4A3, NR5A1, NR6A1, NSD3, NSRP1, NT5C2, NT5C3A, NT5DC3, NUAK2, NUB1, NUDT4, NUDT9, NUFIP2, NUMBL, NUP153, NWD2, OAS1, OAS2, OAS3, OASL, ODC1, OGA, OGFOD1, OGT, OIT3, OMA1, OOSP3, OPTN, OR2B6, OR51E1, OR52N4, OSM, OTUD4, OVOL1, P2RX6, P4HA1, P4HA2, PAIP2B, PALMD, PALS1, PAN2, PAPOLA, PARP10, PARP12, PARP14, PARP8, PARP9, PATL1, PATL2, PAXBP1, PCBD1, PCDH17, PCF11, PCGF5, PCMTD1, PDCD1LG2, PDE10A, PDE4D, PDIA2, PDIA6, PDLIM3, PDP1, PDS5A, PER1, PER2, PER3, PEX12, PGAP1, PGGHG, PGRMC2, PHACTR4, PHAF1, PHC3, PHF11, PHF14, PHF20, PHIP, PHLPP1, PHLPP2, PI4K2B, PIGA, PIGF, PIK3AP1, PIP, PIP4K2A, PIP5K1A, PKD1, PKN2, PKNOX1, PKP4, PLA2G4C, PLA2G6, PLAAT2, PLAU, PLAUR, PLD1, PLEKHG2, PLIN4, PLK2, PLOD1, PLOD3, PLPBP, PLSCR1, PLVAP, PLXNA3, PMAIP1, PMEPA1, PML, PNPT1, PNRC1, POLG2, POLK, POU2F2, PPDPF, PPID, PPIG, PPIL4, PPM1D, PPM1J, PPM1K, PPME1, PPP1R12A, PPP1R15A, PPP1R15B, PPP2R2A, PPP2R5E, PPP4R1, PPP4R2, PPP4R3A, PPP4R3B, PRAM1, PRDM6, PREPL, PRICKLE1, PRICKLE2, PRKCH, PRPF38A, PRPH, PRRG4, PSD3, PSPN, PTBP2, PTCH1, PTGES3, PTGS2, PTOV1, PURA, PUS10, PWWP3A, PXK, PXT1, PYGM, QKI, QRICH2, RAB13, RAB21, RAB30, RABEP1, RABGAP1L, RAC3, RAD51AP2, RAD52, RALGPS2, RANBP10, RANBP2, RAPGEF2, RASEF, RASGEF1B, RASGRF1, RASGRP3, RASSF10, RASSF6, RB1CC1, RBBP5, RBBP6, RBM11, RBM12B, RBM14, RBM15, RBM25, RBM26, RBM27, RBM39, RBM48, RBMS1, RBMXL1, RC3H1, RCC1, RCN3, RDH10, REDIC1, REL, RELB, RELN, RESF1, REV1, REV3L, RFX2, RGCC, RGS1, RGS5, RGSL1, RICTOR, RIF1, RIGI, RIOK3, RIPK2, RIT1, RLF, RLIM, RMND5A, RND3, RNF103, RNF111, RNF112, RNF138, RNF144B, RNF169, RNF213, RNFT1, ROCK1, RORA, RORB, RPAP1, RPAP2, RPF2, RPGR, RPRD2, RPS27L, RSAD2, RSBN1L, RSF1, RSKR, RSRC2, RTP4, RUFY4, RUNX2, SAMD15, SAMD4A, SAMD9, SAMD9L, SAMTOR, SATB2, SCAF8, SCAMP4, SCLT1, SCO2, SCOC, SDF2, SEC11C, SEC24A, SEC62, SEMA3A, SENP1, SENP6, SEPTIN4, SERP1, SERPINH1, SERPINI2, SERTAD1, SERTAD2, SETD2, SETX, SGMS2, SH2B3, SHD, SHFL, SHROOM1, SIRPB2, SIRT1, SIX5, SKIL, SLC10A6, SLC15A3, SLC16A13, SLC19A2, SLC22A1, SLC23A3, SLC25A13, SLC25A28, SLC25A51, SLC26A6, SLC26A7, SLC30A1, SLC33A1, SLC39A10, SLC3A1, SLC3A2, SLC43A2, SLC46A1, SLC5A3, SLC5A6, SLC8A2, SLCO5A1, SLF2, SLFN12, SLFN5, SLFNL1, SLK, SMAD1, SMAD6, SMC4, SMCHD1, SMCO2, SMIM18, SMIM31, SNAP23, SNIP1, SNRNP48, SNRPB2, SNX16, SNX3, SOCS1, SORBS1, SOX4, SOX6, SP100, SP110, SP140, SP140L, SP4, SPACA9, SPACDR, SPAG17, SPAG9, SPART, SPATS2L, SPDYA, SPDYC, SPEF2, SPIRE1, SPR, SPRED1, SPRED2, SPRED3, SPTLC2, SQSTM1, SREK1, SRFBP1, SRGAP1, SRRM5, SRSF1, SRSF3, SRSF7, SSC5D, SSTR2, ST13, STAG1, STARD5, STAT1, STAT2, STAT6, STEAP4, STIP1, STK17B, STX11, STX19, STX1B, STXBP1, SUCO, SUGT1, SUZ12, SWT1, SYNJ1, SYVN1, TAB3, TAF1, TAF12, TAF1D, TAF4B, TAGAP, TBC1D15, TBC1D22B, TBCK, TBK1, TBL1XR1, TBX4, TCAP, TCERG1, TCF7L2, TCIM, TCP1, TCP11L2, TDRD7, TENT4B, TENT5A, TESC, TET2, TET3, TEX29, TFCP2, TFRC, TG, TGFB2, TGS1, THAP2, THAP3, THAP9, THBS1, THEMIS2, THNSL1, THSD7A, TIAM2, TICAM1, TIGD7, TIPARP, TJAP1, TLE4, TLK1, TLK2, TLR10, TLR3, TLR5, TM2D2, TMA7, TMC6, TMCO4, TMEM119, TMEM140, TMEM156, TMEM170A, TMEM171, TMEM269, TMEM62, TMEM87B, TMEM88, TMF1, TMOD4, TNFAIP2, TNFAIP3, TNFAIP6, TNFRSF10D, TNFRSF9, TNFSF10, TNFSF13B, TNNT2, TOB2, TOGARAM2, TOPORS, TOR1AIP1, TOR1B, TPPP, TRA2A, TRA2B, TRAF2, TRANK1, TRAPPC5, TRIM14, TRIM21, TRIM22, TRIM25, TRIM36, TRIM38, TRIM5, TRIM52, TRIML2, TRIP11, TRIP12, TRMT10A, TRMT112, TRMT13, TRPS1, TSC22D2, TSPAN13, TSPYL4, TTC17, TTC21B, TTC36, TTF1, TUBB1, TUBB3, TUBE1, TUT7, TXK, TXLNG, TYMP, TYW5, U2SURP, UBA2, UBA6, UBAP1L, UBASH3A, UBE2B, UBE2D1, UBE2D3, UBE2L6, UBE2U, UBLCP1, UBN2, UBQLNL, UBR2, UBR5, UBTF, UCP3, UGCG, USP15, USP18, USP21, USP25, USP31, USP42, USP45, USP47, USP6NL, USP7, USP9X, USPL1, UTP15, UTP6, UTRN, UVRAG, VASH1, VASH2, VCPIP1, VIRMA, WAC, WAPL, WARS1, WASHC4, WBP1, WDFY1, WDFY4, WDR33, WDR35, WDR43, WDR6, WDR87, WEE1, WFDC11, WFIKKN1, WFS1, WHRN, WNK1, WNK4, WTAP, WWC2, WWC3, XAF1, XKR8, XPO1, XPO6, XRN1, YJEFN3, ZBED8L, ZBP1, ZBTB1, ZBTB10, ZBTB11, ZBTB2, ZBTB20, ZBTB21, ZBTB33, ZBTB38, ZBTB41, ZBTB43, ZC3H12C, ZC3H13, ZC3H15, ZC3H18, ZC3H4, ZC3H7A, ZC3H8, ZC3HAV1, ZCCHC2, ZCCHC8, ZDHHC17, ZFAND4, ZFP2, ZFYVE16, ZGLP1, ZMYM1, ZNF117, ZNF14, ZNF140, ZNF143, ZNF160, ZNF165, ZNF184, ZNF189, ZNF195, ZNF233, ZNF267, ZNF274, ZNF28, ZNF280D, ZNF292, ZNF317, ZNF329, ZNF334, ZNF337, ZNF341, ZNF37A, ZNF385C, ZNF397, ZNF420, ZNF432, ZNF433, ZNF439, ZNF44, ZNF441, ZNF442, ZNF460, ZNF462, ZNF471, ZNF473, ZNF493, ZNF507, ZNF510, ZNF518A, ZNF525, ZNF532, ZNF543, ZNF569, ZNF583, ZNF596, ZNF608, ZNF610, ZNF616, ZNF627, ZNF630, ZNF638, ZNF639, ZNF644, ZNF646, ZNF654, ZNF681, ZNF737, ZNF749, ZNF761, ZNF766, ZNF768, ZNF799, ZNF808, ZNF816, ZNF841, ZNF844, ZNF845, ZNF879, ZNF888, ZNF91, ZNF92, ZNFX1, ZNHIT6, ZSCAN22, ZSCAN26, ZSWIM6

Column: pbio.3001065.s013.xlsx-Venn_analysis-Unnamed_6; pbio.3001065.s016.xlsx-Figure_5-Unnamed_6
Genes (1291): AACS, ABCA12, ABCA2, ABCA5, ABCC10, ABCD4, ABHD14B, ABHD8, ABLIM2, ABTB1, ACADL, ACADVL, ACAP3, ACAT2, ACO1, ACOT2, ACSF2, ACSL5, ACSS1, ACTG2, ACTN1, ACTR1A, ACTR1B, ADCY6, ADGRB2, ADGRG1, ADH7, ADK, ADRM1, ADTRP, AFAP1L1, AGAP3, AGFG2, AHDC1, AK1, AKAP17A, AKAP8L, AKR1A1, AKR1C1, AKR7L, ALAS1, ALDH16A1, ALDH3A1, ALDH3B2, ALG1, ALKBH3, ALKBH5, ALKBH7, ALPK3, ALS2CL, AMPD2, ANAPC11, ANAPC2, ANG, ANKK1, ANKRD13D, ANKRD52, ANKRD65, ANKRD9, ANKS3, ANKS6, ANKUB1, ANO8, ANPEP, ANXA8, AP1B1, AP1G2, AP1S1, AP2A1, AP2M1, AP5S1, APEH, APEX1, APRT, AQP3, ARAP1, ARC, ARF5, ARFGAP1, ARFRP1, ARHGAP33, ARHGEF1, ARHGEF16, ARHGEF37, ARHGEF39, ARK2C, ARMC6, ARMCX4, ARRB1, ARRDC1, ARVCF, ASB13, ASB9, ASIC1, ASL, ASMTL, ASPG, ASPM, ASPSCR1, ATAD3A, ATAD5, ATG16L2, ATG4B, ATG4D, ATP13A1, ATP13A2, ATP2A3, ATP5F1A, ATP5F1D, ATP5PO, ATP6AP1, ATP6V0E2, ATP6V1F, AURKA, AURKB, AVPI1, B2M, B3GNT2, B3GNT9, B4GALT2, BAD, BAG1, BAP1, BBLN, BCAP31, BCAT1, BCKDK, BCL2L1, BCL7B, BDNF, BICDL1, BICDL2, BIRC5, BLACAT1, BLM, BLTP2, BMF, BORCS8, BPI, BPIFB1, BPNT2, BRAT1, BTBD2, BTG2, BTNL8, BUB1B, C11orf16, C15orf62, C16orf86, C1orf210, C1orf74, C4orf54, C9orf50, CA13, CA14, CACNG4, CALCOCO1, CALML5, CAMK2G, CAMSAP3, CAPG, CAPN1, CAPN10, CAPN15, CAPNS1, CARD19, CARS2, CAVIN2, CBX4, CBX7, CBX8, CC2D1B, CCDC106, CCDC107, CCDC124, CCDC150, CCDC159, CCDC184, CCDC40, CCDC69, CCDC80, CCDC9B, CCM2, CCN1, CCN2, CCNB2, CCNE1, CCNH, CCNP, CCT6B, CD14, CD164L2, CD177, CD320, CD6, CDAN1, CDC25A, CDC42BPG, CDCA3, CDIPT, CDK10, CDK9, CENPO, CENPT, CEP250, CEP55, CES2, CES3, CFAP410, CFAP73, CGN, CHCHD6, CHMP2B, CHMP6, CHPF2, CHRNA9, CHST12, CHTF18, CIAO2B, CIP2A, CIT, CIZ1, CLCN6, CLCN7, CLDN1, CLDN22, CLDN3, CLEC7A, CLIC3, CLIP4, CLPP, CLYBL, CNFN, CNGA3, CNIH2, CNTN5, CNTROB, COG8, COL9A2, COLGALT1, COMMD4, COMMD5, COMMD9, COMT, COMTD1, COPE, COPS6, CORO1B, COX14, CPAMD8, CPTP, CREBZF, CRIP2, CROCC, CRYBG2, CSNK1A1L, CSNK1G2, CTBP1, CTNNBIP1, CTSD, CTSH, CTXN1, CUL7, CUL9, CX3CL1, CYB561A3, CYB5R1, CYB5R3, CYB5R4, CYBA, CYC1, CYP27A1, CYP2W1, CYP4F12, CYP4F3, CYSRT1, D2HGDH, DAG1, DAGLA, DAPK3, DBNDD1, DCAF16, DCPS, DCTN1, DCTN2, DCTN3, DCTPP1, DDB2, DDHD2, DDRGK1, DDX54, DEF8, DEGS2, DELE1, DENND3, DENND6B, DEPDC1B, DEPDC5, DEXI, DGCR2, DGCR6L, DGKQ, DGKZ, DHCR7, DHX30, DIAPH3, DLG4, DLGAP5, DMBT1, DNAAF3, DNAAF5, DNAAF8, DNAJB12, DNAJC17, DNAJC4, DNASE1L1, DNASE1L3, DNASE2, DNM2, DOK4, DOLK, DPEP2, DPP7, DRC3, DUS1L, DUSP2, DUSP5, DVL1, DYNC2I2, DYNLT4, E2F1, E2F7, E4F1, EBP, ECM2, EDEM1, EDN2, EEF2, EFHC2, EGR2, EGR3, EHBP1L1, EIF4EBP1, EIF6, ELF3, ELMO3, ELOB, ELP6, EMB, EMC10, EML2, EML3, ENDOG, ENGASE, ENO1, ENOX1, EOGT, EOLA2, EPN1, EPN3, EPPIN, EPS8L2, ERBB4, ERCC1, ERICH6, ERMAP, ERMN, ERRFI1, ESPL1, ESPN, ESRRA, ETNK2, ETS1, EVA1B, EVPL, EXD3, EXO1, EXOC3, EXOSC4, FAAP100, FADS1, FADS2, FAHD2A, FAM107A, FAM117A, FAM193B, FAM216A, FAM221B, FAM89B, FANCI, FARSA, FASN, FASTK, FASTKD4, FBRSL1, FBXL15, FBXO2, FBXO4, FBXO44, FBXW5, FBXW9, FCGRT, FCHO1, FCSK, FDPS, FEN1, FGFRL1, FHIP2B, FHOD1, FIBP, FIS1, FKBP8, FLYWCH1, FOLR1, FOXJ1, FOXO4, FOXRED1, FPGS, FPGT-TNNI3K, FRAT1, FRMD8, FUCA2, FUOM, FUT3, FUT6, FZD10, G6PC3, G6PD, GAA, GADD45GIP1, GALM, GALNT12, GALNT18, GAPDH, GAS2L1, GAS6, GCHFR, GDPD2, GEM, GET3, GFER, GGA1, GGT6, GGT7, GHDC, GHRL, GINS4, GIPC1, GIPR, GIT1, GJB5, GK5, GLB1, GLYCTK, GMPPB, GPAA1, GPER1, GPR162, GPRC5C, GPS1, GPX1, GPX2, GRK6, GRTP1, GSN, GSS, GTF3C1, GTF3C2, GTF3C5, GTPBP3, GTSE1, GUK1, GYS1, H1-0, H3-3A, HACL2, HAGH, HAGHL, HCFC1R1, HDAC11, HDAC3, HDGFL2, HECTD3, HELLS, HEXD, HGH1, HGS, HID1, HIF1A, HIF3A, HIP1R, HJURP, HK1, HLF, HMCN2, HMG20B, HMGA1, HOOK2, HRAS, HROB, HSPB1, HTR3D, HTRA2, HYAL2, IDH3B, IDH3G, IDUA, IER2, IFT27, IGF2BP3, IGFBP2, IGFBP3, IGFBP7, IGSF10, IL17RC, IL17RE, IL1R2, IL22RA1, ILK, INAVA, INCENP, INPP5J, INPPL1, INTS1, INTS11, INTS5, IPO13, IQGAP3, IQSEC1, IRF2BPL, IRS2, ISOC2, ITGA3, ITGAL, ITPRIP, JAKMIP3, JMJD8, JOSD2, JPH2, JRK, JUNB, KANK2, KANSL3, KAT2A, KAZN, KCNH3, KCNK5, KDM4B, KDM8, KIAA2013, KIF14, KIF18B, KIF1C, KIF20A, KIF22, KIF23, KIFC3, KLC2, KLC4, KLHDC8A, KLHL17, KLHL21, KLHL22, KLK5, KNL1, L3HYPDH, LAGE3, LAMB2, LANCL2, LAPTM5, LARP6, LASP1, LBH, LCK, LIMK2, LIPC, LLGL2, LMAN2, LMF1, LMO2, LMOD1, LPCAT3, LPIN3, LRCH4, LRP1, LRRC14, LRRC36, LRRC39, LRRC8E, LTK, LYNX1, LYPD2, LYPD3, LYPLA2, LZTR1, LZTS3, MAFG, MAGED1, MAGEF1, MAGIX, MAL, MAN1B1, MAN2B1, MAN2C1, MAP2K2, MAP2K6, MAP3K3, MAP3K8, MAP4K2, MAPK3, MAPK8IP3, MAPKBP1, MARCHF7, MARCHF9, MAST3, MBD3, MBD6, MCF2L2, MCM2, MCM4, MCM5, MCOLN1, MCRS1, MDH2, ME1, MECR, MED16, MED24, MEGF8, METTL25, METTL25B, METTL26, MFSD1, MFSD2A, MFSD2B, MGAT3, MIB2, MICALL2, MIF4GD, MIGA2, MINK1, MKI67, MLST8, MMP24OS, MMS19, MOGS, MOSPD3, MPG, MPPED1, MROH1, MRPL14, MRPL28, MRPL34, MRPL37, MRPL41, MRPL55, MRPS26, MRPS34, MSLN, MT-CO1, MT-CO3, MTA1, MTA3, MTFR2, MTG1, MTHFD1, MTNR1A, MUC1, MUS81, MVD, MVK, MXD4, MYH14, MYL6B, MYO15B, MYORG, MYOT, MZT2B, NAA38, NAA40, NAGLU, NAT2, NBEAL2, NCAPG2, NCAPH, NCF2, NCKAP5L, NCLN, NDRG4, NDUFA11, NDUFB10, NDUFB7, NDUFB8, NDUFS7, NDUFS8, NDUFV1, NECAB3, NEIL1, NEK8, NELFB, NEURL2, NHERF2, NHLRC4, NHP2, NHSL3, NIBAN2, NIPSNAP2, NLRX1, NMB, NME3, NME4, NMU, NOL6, NOP53, NOXA1, NOXO1, NPAS1, NPBWR1, NPEPL1, NPM2, NPRL2, NR2E3, NR2F6, NR4A1, NRBP2, NRSN2, NSMCE2, NSMCE4A, NT5C, NT5DC2, NTHL1, NUAK2, NUBP2, NUDT1, NUDT16L1, NUDT22, NUDT3, NUP93, NYAP1, OAZ1, OBSL1, OMP, OPLAH, OSBPL7, OSGIN1, OTUB1, OXA1L, OXGR1, OXTR, P2RX4, P4HTM, PABPC3, PACS2, PACSIN3, PAFAH1B3, PANX2, PARD6A, PARP3, PARPBP, PBK, PBXIP1, PC, PCBD2, PCCB, PCDH1, PCED1B, PCIF1, PCSK1N, PCSK7, PDE4A, PDE6A, PDE7B, PDHB, PDIA5, PDK1, PDK2, PEMT, PER3, PEX10, PEX14, PFKFB2, PGAM1, PGAP3, PGAP6, PGD, PGLS, PGP, PGPEP1, PGS1, PHB1, PHB2, PHETA1, PHEX, PHF7, PHOSPHO1, PI3, PICK1, PIDD1, PIF1, PIGL, PIGQ, PIGR, PIH1D1, PIK3IP1, PIM1, PIMREG, PINK1, PIP5KL1, PIR, PKD1, PKM, PLA2G3, PLB1, PLCD1, PLD2, PLD3, PLEKHD1, PLEKHJ1, PLIN3, PLOD1, PLPP1, PLTP, PLXNB3, PLXND1, PMEL, PMF1, PMM1, PMVK, PNKD, PNKP, PNPLA2, PNPLA3, PNPLA6, POGLUT3, POLD1, POLE2, POLL, POLQ, POLR3H, POLRMT, POMGNT2, POMT1, POR, POU2AF3, POU6F1, PPP1CA, PPP1R12C, PPP1R16B, PPP1R26, PPP1R7, PPP6R1, PPP6R2, PRADC1, PRDM15, PRDX2, PRKRIP1, PRR11, PRR12, PRR22, PRR36, PRR5L, PRRG2, PRRT3, PRSS36, PSCA, PSD, PSD4, PSKH1, PSMB5, PSMC3, PTDSS1, PTGES2, PTK7, PTOV1, PTPN23, PTPRQ, PTRHD1, PTTG1, PWWP3A, PYCARD, QARS1, QPCTL, QPRT, R3HDM4, RAB11B, RAB11FIP5, RAB1B, RAB26, RAB34, RABAC1, RABEP2, RABL6, RACK1, RAD51, RAD51D, RAET1G, RALGDS, RAMP1, RANGRF, RASAL3, RASD1, RASSF1, RASSF4, RAVER1, RBM3, RBM4, RBM42, RDH12, REEP2, REEP4, REN, RETREG2, RETSAT, REX1BD, RFC3, RHBDD2, RHBDD3, RHOT2, RHOV, RHPN1, RILPL2, RIPK4, RND2, RNF123, RNF126, RNF166, RNF167, RNF215, RNF220, RNF26, RNPEPL1, RPL13, RPL13A, RPL15, RPL22L1, RPL28, RPL3, RPL41, RPL7A, RPLP1, RPLP2, RPS19BP1, RPS2, RPS6KB2, RPS6KL1, RPSA, RPUSD1, RRM1, RRM2, RSAD1, RSPH9, RTKN2, S100A13, S100A4, S100A6, S100A7, S1PR4, SAA2, SACK1E, SAT1, SBF1, SCAMP2, SCAND1, SCAP, SCART1, SCGB2B2, SCGB3A1, SCN4B, SCNN1A, SCRN2, SDC4, SDR39U1, SELENOO, SEMA4C, SEMA4G, SERF2, SERINC2, SERPINA3, SFTPD, SFXN3, SFXN5, SGF29, SGSM2, SH2B1, SH3BP5L, SH3GLB2, SHARPIN, SHISA8, SHKBP1, SHMT2, SIGIRR, SIPA1, SLA2, SLAMF7, SLC10A1, SLC12A9, SLC16A11, SLC16A12, SLC16A13, SLC18B1, SLC20A2, SLC22A23, SLC23A1, SLC23A2, SLC25A10, SLC25A11, SLC25A12, SLC25A18, SLC25A25, SLC25A3, SLC25A45, SLC25A5, SLC25A6, SLC27A1, SLC27A4, SLC27A5, SLC28A3, SLC29A2, SLC2A1, SLC33A2, SLC35B2, SLC35E3, SLC36A4, SLC38A10, SLC39A13, SLC44A2, SLC47A2, SLC4A11, SLC4A2, SLC50A1, SLC66A2, SLC6A12, SLC6A6, SLC6A9, SLC75A1, SLC7A4, SLC7A5, SMARCA1, SMTNL2, SMYD3, SNAI3, SND1, SNRPB, SNX33, SNX4, SOWAHA, SPACA6, SPC24, SPDL1, SPG7, SPHK2, SPINT2, SPIRE2, SPMIP3, SPMIP4, SPPL2B, SPR, SPRYD3, SPSB3, SPTSSA, SREBF1, SRF, SSH3, SSNA1, ST6GALNAC4, STAR, STK11, STK11IP, STK16, STK25, STK36, STUB1, STX10, SUFU, SULT1A1, SUMF1, SUMO3, SUN2, SUSD2, SV2A, SYT5, SYTL1, TAB1, TAF1C, TAF6, TAF6L, TALDO1, TARBP1, TASP1, TBC1D10B, TBC1D16, TBC1D2B, TBC1D8, TBL3, TCEAL3, TCERG1, TCF25, TCF3, TCHH, TCN2, TCTA, TECPR1, TECR, TEDC2, TELO2, TENT5B, TEPSIN, TEX264, TFEB, TFPI2, TFRC, THAP11, THAP4, THEM6, THOP1, THRA, TIMM13, TKFC, TKT, TLE5, TMC6, TMCC2, TMCO4, TMCO6, TMED1, TMED3, TMEM109, TMEM115, TMEM120A, TMEM125, TMEM129, TMEM134, TMEM143, TMEM147, TMEM150A, TMEM160, TMEM161A, TMEM175, TMEM177, TMEM179B, TMEM18, TMEM190, TMEM198, TMEM200A, TMEM205, TMEM214, TMEM222, TMEM250, TMEM259, TMEM268, TMEM270, TMEM40, TMEM86A, TMEM9, TNFAIP2, TNFRSF18, TNNC1, TNNT3, TNPO2, TOB1, TOGARAM2, TOM1, TOMM20, TOMM20L, TOP2A, TOP3B, TOR2A, TOR4A, TP53I3, TPD52L1, TPRA1, TRABD2A, TRAF4, TRAF7, TRAP1, TRIB2, TRIM29, TRIM3, TRIOBP, TRMT11, TRMT2A, TROAP, TRPM3, TRPV4, TSC2, TSC22D3, TSC22D4, TSLIG3C, TSNAX, TSPO, TSR3, TST, TTC39A, TTYH3, TUBAL3, TUBGCP2, TUBGCP6, TUFM, TUFT1, TXNRD1, TXNRD2, TXNRD3, UBTD1, UBXN6, UCKL1, UCN2, UGT1A1, UHRF1, ULBP1, ULK1, UNC45A, UQCC3, UQCRC1, UROD, USF2, UVSSA, VAMP8, VASP, VAT1, VEGFB, VILL, VIM, VMA22, VMO1, VOPP1, VPS16, VPS18, VPS4B, VPS51, VSIG2, VSTM2L, VSTM5, VWA1, VWCE, VWF, WDR13, WDR45, WDR62, WDR77, WDR83, WFDC2, WIPI1, WIPI2, WNT9A, WSB1, XAB2, YIF1A, YIF1B, YIPF2, YIPF3, YPEL3, ZBTB16, ZBTB42, ZBTB45, ZC3H12A, ZC4H2, ZDHHC12, ZDHHC19, ZDHHC8, ZER1, ZFAND2B, ZFP36L2, ZFTRAF1, ZFYVE19, ZFYVE28, ZHX3, ZMYM3, ZNF205, ZNF219, ZNF335, ZNF358, ZNF428, ZNF444, ZNF513, ZNF598, ZNF629, ZNF692, ZNF703, ZNF76, ZNF768, ZNF784, ZNF787, ZNF821, ZNF837, ZNHIT2, ZNRD2, ZNRF1, ZSCAN4, ZWINT, ZXDC, ZZEF1
